Paper: PMC11586164
Source: Rummagene, which extracts columns of genes from supplementary tables. Genes are given as human symbols even where the study used another organism, and not in the table's order.

Column: fphar-15-1499742.nxml-TABLE_1-Gene
Genes (5): BMP2, COL1A1, GAPDH, IBSP, SPP1
